Paper: PMC8192810
Gene lists read by software from the paper's tables and supplementary files (Rummagene). Names were converted to human gene symbols, whatever the organism studied; row order is not kept.

Column: fvets-08-649372.nxml--Sample
Caption: 93,903 and 87,922 raw sequences were obtained from the C and D groups, respectively (**Table 1**)  Sequence information of each sampleC1C2C3C4C5D1D2D3D4D5
Genes (7): C4A, DIO2, MAB21L3, DIO3, C3, C2, C5
